Source: Rummagene, which extracts columns of genes from supplementary tables. Genes are given as human symbols even where the study used another organism, and not in the table's order.

Genes (6): CCNB1 CCNE1 GAPDH CCND3 CCNA2 CCNA1
Column: 1476-4598-9-208-S4.PDF-0-Gene_Name
Caption: addition of the reverse transcriptase (RT-). After cDNA synthesis, samples were diluted 1:10 and **4**  Additional file 4Table of gene specific primer sequences utilized in this manuscript  Click here for file

Genes (29): ERCC3 DCLRE1C XPA POLD4 GTF2H1 H2AX TENT4A ERCC1 TDP1 MLH3 PRKDC ERCC2 RFC5 PMS1 MSH3 RFC4 RFC2 RFC3 MSH6 NHEJ1 RAD50 RFC1 RPA4 PMS2 RAD23B LIG4 BRCA1 ATR PARP2
Column: 1476-4598-9-208.nxml--Gene
Caption: genome-wide microarray analysis on cRNA from A549 cells treated for 24 hours with either **1**  Statistically significant genes involved in DDR after combination treatmentRAD23BPOLD4RFC1NHEJ1MSH6RAD50ERCC1MSH3TDP1PRKDCXRCC5(Ku80)RFC5H2AFXBRCA1PARP2XPARPA4RFC2LIG4ERCC3ATRGTF2H1POLSRFC3RFC4DCLRE1CERCC2PMS2PMS1MLH3

Paper: PMC3224749
